Paper: PMC11300955
Gene lists read by software from the paper's tables and supplementary files (Rummagene). Names were converted to human gene symbols, whatever the organism studied; row order is not kept.

Column: JEV2-13-e12486-s001.xlsx-Table_S3-Table_S3_Differentially_Expressed_Proteins_Between_Pt-Sensitive_and_Pt-Resistant_tissue-derived_sEVs
Genes (586): STX1B PIGM NMT1 KDR CEBPZ TRMT1L RFX1 NGLY1 CPNE8 ATRIP TMEM167B ZMYND8 CDK18 ORM1 FTSJ3 ERCC4 NOC2L SYN1 PMVK LRP2 SETDB1 MRPL47 LRRC59 EPN2 TPM4 HEATR6 C1QA DNAJC2 GNL1 RBX1 EMG1 LRFN4 BTBD2 RPIA NCAPD2 ABCF2 BANF1 VPS53 DLG4 ACTBL2 DMXL1 B3GALNT2 PLK1 OTOF USP3 SON TRAPPC11 ASRGL1 TAF6L POFUT3 GTF2B TWSG1 COX20 SLC10A3 KRT78 CYP7B1 H2AC17 MITD1 CADPS PGK2 ATP5ME TRAF6 IPO13 LAMB3 AP3M2 NDUFA2 PUM1 IL18 NOL6 MED12 RBL2 COL6A1 GYG1 ILKAP ETHE1 RAB43 ZMYM2 FZD3 HINT2 MIS12 HDAC2 TSC2 EXOSC7 CMTR2 FHIP2A DOCK6 USP18 FBLN1 ANAPC5 SAR1B PELP1 SLC6A11 CD247 DDX46 IPO8 SPICE1 PCDHB11 APOE CNOT7 EPS8L2 SNRPF RALYL SYK SNRNP70 MYL6 MOB2 FPR1 LDHAL6B MMS22L PEMT UGT8 KRT16 KCTD5 PRKAB2 PLCG2 TNFSF13 HAX1 MTMR14 CSNK2A1 THSD4 RPA3 NDUFA3 SHARPIN ATG12 CLN3 GYS1 FARP1 IFIT5 TBC1D10C CARNMT1 FBP2 RIMOC1 SLC25A17 THOC1 HYAL2 VCPIP1 ABHD17B CDC23 CLDN1 CPA3 MOV10 SRP54 GPSM3 GNG12 CD72 KRT2 PML SYT1 HEATR1 GPR137 IL10RB HMBS TIMELESS LAIR1 CASP7 TMEM41B CLSTN3 YIPF5 PUS1 MRPL21 UBE2C CETN2 ATXN3 CLU ATG2B CD19 ACTB ATR P3H2 AZGP1 COX5B PTCD3 TMBIM1 WRNIP1 LAMA5 DCN ANAPC1 ATP6V1G1 BHLHE40 OSTC HLA-DPB1 UBXN1 TTC4 GNB4 ITSN1 ZFTRAF1 MYH14 DENND1A PRP4K TANC2 AHNAK TMEM120A ADORA1 PI4K2B TMEM201 CMTR1 EIF3G ZRANB2 LIMA1 CAMSAP3 SNX9 NUP160 TAMM41 THADA DHRS13 GPX3 VPS52 RMP64 PANK3 THSD7A UBAP2L TARBP1 TMEM175 S100A10 INTS7 GID8 F13B RPF1 MED24 NRBP2 MACROH2A1 ZC3HAV1L ALS2 NOP58 XPC CLIC2 LMTK2 CDCA3 NOP9 NELFA KRT7 WFDC2 TSR1 GPNMB CLNS1A NIPSNAP3A IQCB1 STAG1 SLC37A1 FTH1 DLST TPM3 CEP97 MVP ABCC3 LPGAT1 CHMP1B H3-7 MRPS18B MGAT3 NDUFA11 ARL13B ANKEF1 RFC5 EXOSC3 TRO DHRS7 EIF3H ALG13 NRAS CSNK2A2 LMNB2 KAT8 ORC3 PRPF38B CDK9 SRSF1 ZBTB20 CD274 TSC1 IFIH1 CPNE9 TGM2 CCR1 C9orf72 STBD1 MOAP1 QRICH1 COL6A2 ARHGAP12 MBOAT7 FAT2 MED27 USP10 CD22 WDR74 ANAPC7 PACSIN2 GTF3C1 IDH3G ABRAXAS2 NDUFV2 STOML3 PCOLCE PPP2R5C PEX13 ANOS1 LCP2 COQ3 EHD2 TRIM27 C1QC RETREG2 TGFBI MT-ND6 FANCI KRT19 PCF11 ANGEL1 BORCS7 CSNK2B KYAT1 NMNAT3 PALD1 ITGB3 IDI1 PVR CRYL1 LRRC20 SFT2D3 NBEAL2 DDX10 CDR2L SOS1 PLCG1 AGO3 DPP4 CELF1 ZNF706 CD3G POLR1A KRT6A ATP5MG LIG1 ADGRE2 PLPP6 APOBR ANXA5 WWOX TTC27 IL17RA CRYAB DYNLT1 AKAP7 NDST4 KIAA1549 ARMC10 TCEA1 NID1 DHX57 LTN1 COMTD1 GNAI1 DENND11 EPHA1 LXN SCAMP5 COL6A3 TIMCC APOA1 DNAJC9 PIK3C3 AP3S1 CHERP OXR1 H3-4 MAPKAPK3 MTX3 GTF3C3 MDP1 SMIM11 GTF3C5 ANAPC2 AQR CWC22 ALDH6A1 PPP4R3B PDCD11 GNAS NDUFV1 RABAC1 AP3S2 NFKB1 RALA SMPD4 CXCR3 RPAP1 SEC61B LMAN2L DAP3 PPP3CB FHIP1B KPRP VAT1 MYH10 MYH11 EIF2B5 LRRTM1 FBN1 KRT5 UFM1 CMA1 NOD1 PUM3 PCIF1 PHKA2 HDAC6 PRKCQ ADGRL4 VPS13B ATXN2L TMEM222 CCNB1 NOC4L THOC2 RCL1 UBQLN4 PDGFA ACADVL DDX47 CAV1 MCTP2 GTSE1 HEATR5B TUBAL3 PABPN1 IGFBP4 VCAN TMEM254 XPO6 VIM PDGFRB NBAS TTC9C ATAD3A HP TRMT1 APOBEC3A SMU1 HNRNPAB TRMT10C EDC4 PARP16 ORC5 NT5E EMID1 AP4B1 POP5 COG4 SACM1L QKI JAM3 COX15 CGGBP1 SERPINB7 MTARC2 APOC1 RHOF ALB S100A6 NDUFB7 SMARCAD1 BTAF1 MAU2 PACSIN1 SLC71A2 IKBKE KRT1 NAIP KIFBP DDX42 COG8 CSF1 COMMD5 SLC37A3 CD3E USP34 MCM6 PLS3 GLRX BLTP3A MSH2 RBPJ DHRS1 TRIM26 VPS50 SMC6 LAMC2 FAM20A SOCS3 PIK3C2B TP53BP1 AGTRAP KRT14 CCDC51 NOM1 NCAPD3 NAT10 H2BC11 ASPM LAMB1 CBL CHD6 CYB5R3 MINDY1 WDFY4 DHX37 NCDN PHIP ITFG2 NR2F6 GID4 HM13 PLP1 PSMD10 TOP1 ARRB1 GOPC ZFC3H1 KRT10 CASP14 TAF6 FAM168A WDR45 ALDH5A1 SCAF4 BIRC2 ACSL5 EIF2AK4 SGTB SRRT MMGT1 GDF15 LAMC1 INSIG2 UBE2L6 EPHX4 MYH9 SMAP1 H4C16 MAP1A NBEAL1 TUT7 ANXA4 OPTN NRSN2 MED14 TBC1D14 NCOR2 GRAMD1C STX11 DYM ID1 BAG4 EVC2 MRPL50 AHCTF1 CD69 H2BC12 NINJ1 RALGAPA1 COL5A3 ELP5 VTCN1 ITGA5 CCNL1 PDE12 MDN1 C4A SMARCA1 ZDHHC13 CAMK2G APH1B HSPA14 TSPYL5 TMEM176A NRF1 ESRP1 LENG8 UROD ARHGEF37 PARP12 EHD3 SF3A3 RBBP7 MBP
